Source: Rummagene, which extracts columns of genes from supplementary tables. Genes are given as human symbols even where the study used another organism, and not in the table's order.

Genes (5): BAG6, GPANK1, CLIC1, C6orf47, PRB3
Column: vaccines-09-00906.nxml--Unnamed_0; vaccines-09-00906.nxml--Fish; vaccines-09-00906.nxml--Fish_Group
Caption: The results of the health parameters evaluated are presented in **Table 2**  Health parameters of fish after treatmentsFish Weight (g)G1G2G3G4G5G6

Paper: PMC8402583
